Paper: PMC9998038
Gene lists read by software from the paper's tables and supplementary files (Rummagene). Names were converted to human gene symbols, whatever the organism studied; row order is not kept.

Column: cr1c00496.nxml--Unnamed_0
Caption: shows the most relevant P-stereogenic ligands used in the rhodium-catalyzed AH of benchmark enamides (**Table 1**)  Enantiomeric Excesses (%) in the Rhodium-Catalyzed AH of Benchmark N-Acyl Enamines Using the P-Stereogenic Ligands Shown in Figure 5L27L28L18aL4L29L30L31L32L33L34L36L37L38L39
Genes (9): RPL36, RPL37, RPL39, RPL29, RPL34, RPL28, RPL32, RPL27, RPL38
